Gene lists read by software from the paper's tables and supplementary files (Rummagene). Names were converted to human gene symbols, whatever the organism studied; row order is not kept.

Genes (5): C5orf24 CHD9 MAP4K4 PMVK SCARB2
Column: 401_2023_Article_2597.pdf-8-Gene; 401_2023_Article_2597.pdf-8-Ensembl_ID

Genes (216): ABCA8 ABHD17B ACSBG1 ADISSP AGTPBP1 AHNAK2 AKNA ALDH1B1 AMER2 AMOTL1 AP1B1 AP3D1 APIP APPBP2 ARHGAP9 ARHGEF10L ATP1A2 ATP5MF-PTCD1 ATP8A1 BCR BMI1 BSG C16orf89 C21orf91 C2orf69 CARD16 CARM1 CCDC152 CCDC85C CDH19 CDKN1B CDKN1C CFL2 CGGBP1 CHAD CISD2 CLDN11 CLDND1 CNTFR COL5A3 CREBZF CRHR2 CRIP2 CYB5R3 DBNL DCK DEK DENND1A DIPK1A DIPK2A DOCK10 DOCK5 DYNC1LI2 ECHDC1 EFNB1 EGFL7 EIF3E EMID1 ENPP4 ESYT1 FAM156A FAM8A1 FANCB FBXL3 FIGN FLYWCH2 FNIP1 GALNT18 GAPDH GATAD1 GLB1 GLDN GLIS2 GMFB GNAI1 GRINA GTF2IRD2B HACD2 HINT3 ICOSLG IFI35 IFI44L IGIP IMPA1 ISG15 ITM2C JRK KCNH8 KCNMB4 KLHL42 KLK7 LAMP2 LAMTOR2 LARP6 LFNG LOXL3 LPGAT1 LRP1 LRRC63 LRRC8D LSM14A LTN1 LURAP1L MAP4K4 MAP4K5 MCF2L2 MIER1 MIER2 MIER3 MMP24OS MOB3B MON2 MOSMO MOSPD2 MSH6 MT1E MTURN MYOT NEK6 NFATC4 NKX6-2 NOG NUCB1 OAS2 OAS3 OASL OGFRL1 OSBPL1A PAIP1 PALS1 PCMTD2 PCSK6 PDCD6IP PDLIM7 PDXK PHF1 PLAG1 PLCL1 PLD1 PLEKHA1 PLEKHG5 POLR2E PPARD PRKCA PRRG1 PSMA4 PURA RABL6 RAD21 RAMP1 RANBP3 RARA RBM26 RETREG1 RHPN1 RIN1 RNF103 RNF146 RNF40 RPAIN RUFY3 RYR3 SCN4B SDK1 SDSL SEPTIN9 SLC22A15 SLC35B3 SLC35D2 SLC44A1 SLC5A11 SLC71A1 SLC7A5 SNX7 SPAST SRP19 ST6GALNAC6 STAC2 STMN3 SVIP TAOK1 TASOR TBC1D15 TBC1D16 TBC1D24 TCP11L2 TEX30 THRA TLE3 TLE4 TMED9 TMEM139 TMEM165 TNFRSF14 TRIM2 TRPM2 TRPV6 TSPAN9 UBC UBXN11 UFC1 UHRF2 UNC5CL UQCRQ USP32 VPS26A WBP1 WDR13 WHRN XYLT2 ZBTB6 ZMAT5 ZNF24 ZNF383 ZNF639 ZNF91
Column: 401_2023_2597_MOESM2_ESM.xlsx-Table_S3-Supplementary_Table_3_Differentially_expressed_genes_across_Braak_Lewy_body_stages
Caption: Supplementary file2 (XLSX 240 KB)

Genes (217): ABCA8 ABHD17B ACSBG1 ADISSP AGTPBP1 AHNAK2 AKNA ALDH1B1 AMER2 AMOTL1 AP1B1 AP3D1 APIP APPBP2 ARHGAP9 ARHGEF10L ATP1A2 ATP5MF-PTCD1 ATP8A1 BCR BMI1 BSG C16orf89 C21orf91 C2orf69 CARD16 CARM1 CCDC152 CCDC85C CDH19 CDKN1B CDKN1C CFL2 CGGBP1 CHAD CISD2 CLDN11 CLDND1 CNTFR COL5A3 CREBZF CRHR2 CRIP2 CYB5R3 DBNL DCK DEK DENND1A DIPK1A DIPK2A DOCK10 DOCK5 DYNC1LI2 ECHDC1 EFNB1 EGFL7 EIF3E EMID1 ENPP4 ESYT1 FAM156A FAM8A1 FANCB FBXL3 FIGN FLYWCH2 FNIP1 GALNT18 GAPDH GATAD1 GLB1 GLDN GLIS2 GMFB GNAI1 GRINA GTF2IRD2B HACD2 HINT3 ICOSLG IFI35 IFI44L IGIP IMPA1 ISG15 ITM2C JRK KCNH8 KCNMB4 KLHL42 KLK7 LAMP2 LAMTOR2 LARP6 LFNG LOXL3 LPGAT1 LRP1 LRRC63 LRRC8D LSM14A LTN1 LURAP1L MAP4K4 MAP4K5 MCF2L2 MIER1 MIER2 MIER3 MMP24OS MOB3B MON2 MOSMO MOSPD2 MSH6 MT1E MTURN MYOT NEK6 NFATC4 NKX6-2 NOG NUCB1 OAS2 OAS3 OASL OGFRL1 OSBPL1A PAIP1 PALS1 PCMTD2 PCSK6 PDCD6IP PDLIM7 PDXK PHF1 PLAG1 PLCL1 PLD1 PLEKHA1 PLEKHG5 POLR2E PPARD PRKCA PRRG1 PSMA4 PURA RABL6 RAD21 RAMP1 RANBP3 RARA RBM26 RETREG1 RHPN1 RIN1 RNF103 RNF146 RNF40 RPAIN RUFY3 RYR3 SCN4B SDK1 SDSL SEPTIN9 SLC22A15 SLC35B3 SLC35D2 SLC44A1 SLC5A11 SLC71A1 SLC7A5 SNX7 SPAST SRP19 ST6GALNAC6 STAC2 STMN3 SVIP TAOK1 TASOR TBC1D15 TBC1D16 TBC1D24 TCP11L2 TEX30 THRA TLE3 TLE4 TMC6 TMED9 TMEM139 TMEM165 TNFRSF14 TRIM2 TRPM2 TRPV6 TSPAN9 UBC UBXN11 UFC1 UHRF2 UNC5CL UQCRQ USP32 VPS26A WBP1 WDR13 WHRN XYLT2 ZBTB6 ZMAT5 ZNF24 ZNF383 ZNF639 ZNF91
Column: 401_2023_2597_MOESM2_ESM.xlsx-Table_S3-Unnamed_1
Caption: Supplementary file2 (XLSX 240 KB)

Genes (791): ABCA8 ABCB9 ABHD14B ABHD16B ABHD17B ACO2 ACP6 ACSBG1 ACSS2 ADAM17 ADAM29 ADCYAP1R1 ADGRB1 ADGRB2 ADGRG1 ADISSP ADORA2B AFAP1L2 AFMID AGFG2 AGPAT1 AGPS AGTPBP1 AIFM3 AKIRIN1 AKNA ALCAM ALDH1L1 ALDH2 ALDH4A1 ALKBH4 ALPL ALS2CL AMER2 AMN1 AMOT AMOTL1 ANK1 ANKRD13D ANLN ANXA11 AP1B1 AP3B2 AP3D1 APBB2 APLP1 APPBP2 ARAP2 ARB2A ARGLU1 ARHGAP21 ARHGAP39 ARHGAP9 ARHGDIA ARHGEF10L ARHGEF17 ARHGEF37 ARID4B ARMC10 ARMC6 ARPIN-AP3S2 ARPP19 ASB6 ASPA ATG4C ATP1A2 ATP1B2 ATP4A ATP5MF-PTCD1 ATP8A1 AURKAIP1 AXL B4GALT7 BAIAP2L1 BBLN BCAS1 BCL2L15 BCR BMI1 BORCS6 BRD10 BSG BTBD2 C10orf90 C16orf89 C18orf54 C21orf91 C2orf69 C3orf18 C5orf15 C5orf24 CAMSAP3 CAPN1 CAPZA2 CARD16 CARM1 CASD1 CBLL1 CBX7 CCAR1 CCDC152 CCDC24 CCDC8 CCDC85C CCDC92B CCNE2 CCP110 CD22 CD276 CD81 CD9 CDC42BPA CDH19 CDK17 CDKN1B CDKN1C CDRT4 CDV3 CDYL CENPQ CEP170 CEP170B CEP44 CEP97 CFAP73 CFL2 CGGBP1 CHD5 CHD9 CHMP1A CHPF CHRAC1 CHRNA6 CILK1 CISD2 CISD3 CLDN11 CLDND1 CLMN CNTFR CNTN2 COL20A1 COL4A5 COL5A3 COX14 COX6B1 CPPED1 CPT1A CRAT CREB5 CRIP2 CRIPT CRTC1 CSTPP1 CTBP1 CTNNA3 CTXND1 CUL7 CXADR CYB5R3 CYP7B1 DBNDD2 DBNL DCAKD DCK DCXR DDX51 DEAF1 DEGS1 DEK DENND1A DENND4B DENND4C DEPTOR DGCR6L DGKQ DIP2B DIPK1A DIPK2A DLG1 DLGAP4 DMRT2 DNAJC4 DOCK10 DOCK5 DPM2 DSEL DUOX1 DVL1 DYNC1LI2 ECHDC1 EDIL3 EFHD1 EFNB1 EGFL7 EIF3E ELAPOR2 ELL2 EMID1 ENPP2 ENPP4 EPHB4 EPS15 ERBB3 ERMN ESYT1 EVC EVI2A EXOSC4 FA2H FAM107B FAM110C FAM124A FAM133B FAM13C FAM156B FAM177A1 FAM193B FAM221A FAM78A FAM8A1 FANCB FAU FBXL16 FBXL3 FBXO7 FCSK FEZ2 FGFR2 FHL3 FKBP10 FKBP8 FLYWCH2 FMNL1 FMNL2 FNIP1 FNTA FRMD4B FRMD5 FRS3 FRYL FSTL1 G6PD GAB1 GALNT1 GALNT18 GALNT6 GAPDH GAS6 GATAD1 GCK GCLC GFUS GIPR GLB1 GLDN GLIS1 GLIS2 GLTP GMFB GNAI1 GNB2 GOLGA7 GPC1 GPI GPR137C GPR37 GPR37L1 GREM1 GRIK5 GRINA GRIP2 GRK2 GTF2A1 GTF2F2 GTF2IRD2B HACD2 HAUS6 HCFC1R1 HDGFL2 HEPN1 HEXIM2 HHIP HIGD1B HINT3 HIPK2 HMGA2 HNRNPR HOXD1 HP1BP3 HSD17B14 HSPA2 HSPB2 ICOSLG IFI27 IGIP IKZF5 INIP INPP1 INTS1 IQCE IQGAP1 ISCA1 ISOC1 ISOC2 ITCH ITGA2 ITGA7 ITM2C JAM3 JRK KCNH8 KCNJ15 KCNMB4 KIAA1143 KIAA1755 KIFC2 KLHL32 KLHL33 KLHL34 KLHL4 KLHL42 KLK6 KRABD3 KY LAGE3 LAMA5 LAMP2 LAMTOR2 LARP6 LASP1 LFNG LGR5 LIMCH1 LIMD1 LIMD2 LIMK1 LIPA LMBRD1 LMTK3 LOC102724023 LOXL3 LPAR1 LPGAT1 LRP1 LRP2 LRRC63 LRRC8D LRRFIP1 LSM14A LSM8 LSR LTN1 LUC7L2 LURAP1L LY6E LYNX1-SLURP2 LYPLA2 LZTS1 MALRD1 MAN2A1 MAP4K4 MAP4K5 MAP7 MAPK11 MAPK12 MAPK4 MARCHF2 MATK MCF2L MCRIP1 MDFI MDH2 MEIS3 METRN MFSD2A MIER1 MKI67 MLC1 MLH3 MLST8 MMP24OS MOB3B MOG MON2 MORN1 MOSMO MOSPD2 MPDZ MPHOSPH6 MRM1 MROH1 MRPL12 MRPL54 MRPS18A MSH6 MTFP1 MTMR10 MTMR2 MTURN MYBBP1A MYEF2 MYOT MYRF MZT2B NADK NCLN NDUFB10 NDUFS5 NDUFS8 NEK6 NEK7 NFATC4 NHERF2 NIPA1 NIPAL4 NKX6-2 NME4 NOXA1 NPC1 NPDC1 NPHP4 NR1H2 NSD3 NTNG1 NTRK3 NUCB1 NYAP1 OAF OBSL1 OGDH OGDHL OLFM2 OR6J1 PAIP1 PAIP2B PALD1 PALM PALS1 PBXIP1 PC PCMTD2 PCNP PCSK4 PCSK6 PDCD6IP PDE8A PDK2 PDLIM7 PDXK PEX14 PGAP6 PGRMC2 PHF1 PHF20L1 PHYHIP PI16 PICALM PIEZO2 PIGK PIGM PIGX PIM2 PIP4K2A PKN3 PKP4 PLAG1 PLCB3 PLCL1 PLD1 PLEC PLEKHA1 PLEKHG5 PLEKHH1 PLEKHJ1 PLEKHO1 PLXNA1 PLXNB2 PMVK PNCK PNKD POGZ POLR2B POLR2E POPDC1 PPA1 PPARD PPIP5K1 PPM1F PPP1CB PPP1R10 PPP1R14A PPP1R26 PPP2R2A PPP2R3A PPP6C PRCD PRIMA1 PRKCA PROSER3 PRR18 PRR5 PRRG1 PRX PSMA4 PSMA7 PSME4 PTBP2 PTP4A2 PTPN11 PURA PWP2 PWWP2B PXK PYURF RAB30 RAB33B RABGGTB RABL6 RAD21 RAMP1 RANBP3 RAP1A RARA RASGRP3 RBM26 RBP5 RBP7 RBPJ RCAN3 RDH14 RDX REEP3 RETREG1 RFFL RFPL1 RFXAP RHOU RHPN1 RHPN2 RIMS4 RIN1 RNF103 RNF115 RNF13 RNF208 RNF40 RNF43 RNPEPL1 RPAIN RPL21 RPL26L1 RPL28 RPL31 RPL36 RPTOR RRAGC RSBN1 RTRAF RUFY3 RXYLT1 RYBP RYR3 S100A1 S1PR5 SAMD14 SCAF1 SCAP SCARB2 SCRT1 SDC3 SDK1 SEC22B SECISBP2L SELENON SELENOP SEMA4G SEMA6A SEPTIN7 SEPTIN9 SERPINI1 SETD2 SETX SF3A1 SF3B1 SFR1 SGMS1 SGPP1 SGSM2 SH3BP2 SH3GL3 SH3TC2 SHF SHISA5 SHROOM4 SHTN1 SIGIRR SLAIN1 SLC12A2 SLC22A15 SLC25A32 SLC25A6 SLC29A2 SLC30A4 SLC31A2 SLC35A5 SLC35B3 SLC35D2 SLC39A13 SLC3A2 SLC44A1 SLC4A3 SLC52A2 SLC5A11 SLC6A15 SLC71A1 SLC7A5 SLCO1A2 SLCO3A1 SLF2 SMARCB1 SMG6 SMYD5 SNX30 SNX7 SORBS3 SPAG9 SPAST SPIRE2 SPOCK3 SPTAN1 SPTLC2 SRA1 SREK1IP1 SRP19 SRPK2 SRSF11 ST18 ST6GALNAC6 STAC2 STAT6 STMN3 STRN STXBP3 SUFU SVIP SYNJ2 SYPL1 SYT14 TAF6 TAOK1 TAOK2 TAPBP TARS3 TAS2R30 TAS2R31 TASOR TBC1D12 TBC1D13 TBC1D15 TBC1D16 TBC1D22A TBC1D24 TBKBP1 TCFL5 TCP11L2 TECPR1 TERF1 TESK2 TEX264 TF TFE3 TGFB3 TGOLN2 THBS3 THSD1 THUMPD2 TIMM17B TLE3 TLE4 TLE5 TMC7 TMED1 TMED7 TMED9 TMEM106B TMEM126A TMEM132A TMEM139 TMEM144 TMEM165 TMEM204 TMEM205 TMEM278 TMEM50A TMEM63A TMEM64 TMEM74 TMEM87A TMEM9 TMEM94 TMTC2 TNFRSF14 TNFSF13 TNK2 TOPBP1 TP53TG5 TPD52 TPRA1 TREH TRIM2 TRIM59 TRIP12 TRIQK TRMT61A TRPM2 TRPT1 TRPV2 TRPV6 TSEN34 TSNARE1 TSPAN15 TSPAN9 TSPOAP1 TTLL7 TULP4 TVP23C TVP23C-CDRT4 UBC UBXN11 UBXN4 UFC1 UFM1 UGT8 UHRF2 UQCRQ USP1 USP12 USP19 USP32 USP35 USP47 USP54 VAV3 VEZF1 VILL VKORC1L1 VPS26A VRK2 WAC WBP1 WDFY3 WDR13 WHRN WRN WWC1 XIAP XRCC3 XYLT2 YTHDF3 YWHAQ ZBED3 ZBTB4 ZBTB6 ZCCHC7 ZDHHC18 ZDHHC20 ZDHHC9 ZEB2 ZFP42 ZFYVE28 ZKSCAN8 ZMAT5 ZNF17 ZNF195 ZNF236 ZNF24 ZNF253 ZNF281 ZNF383 ZNF385A ZNF45 ZNF469 ZNF516 ZNF541 ZNF639 ZNF644 ZNF652 ZNF704 ZNF746 ZNF75A
Column: 401_2023_2597_MOESM2_ESM.xlsx-Table_S4-Supplementary_Table_4_Differentially_expressed_genes_between_Braak_Lewy_body_stage_0_and_Braak_Lewy_body_stage_5
Caption: Supplementary file2 (XLSX 240 KB)

Genes (791): ABCA8 ABCB9 ABHD14B ABHD16B ABHD17B ACO2 ACP6 ACSBG1 ACSS2 ADAM17 ADAM29 ADCYAP1R1 ADGRB1 ADGRB2 ADGRG1 ADISSP ADORA2B AFAP1L2 AFMID AGFG2 AGPAT1 AGPS AGTPBP1 AIFM3 AKIRIN1 AKNA ALCAM ALDH1L1 ALDH2 ALDH4A1 ALKBH4 ALPL ALS2CL AMER2 AMN1 AMOT AMOTL1 ANK1 ANKRD13D ANLN ANXA11 AP1B1 AP3B2 AP3D1 APBB2 APLP1 APPBP2 ARAP2 ARB2A ARGLU1 ARHGAP21 ARHGAP39 ARHGAP9 ARHGDIA ARHGEF10L ARHGEF17 ARHGEF37 ARID4B ARMC10 ARMC6 ARPIN-AP3S2 ARPP19 ASB6 ASPA ATG4C ATP1A2 ATP1B2 ATP4A ATP5MF-PTCD1 ATP8A1 AURKAIP1 AXL B4GALT7 BAIAP2L1 BBLN BCAS1 BCL2L15 BCR BMI1 BORCS6 BRD10 BSG BTBD2 C10orf90 C16orf89 C18orf54 C21orf91 C2orf69 C3orf18 C5orf15 C5orf24 CAMSAP3 CAPN1 CAPZA2 CARD16 CARM1 CASD1 CBLL1 CBX7 CCAR1 CCDC152 CCDC24 CCDC8 CCDC85C CCDC92B CCNE2 CCP110 CD22 CD276 CD81 CD9 CDC42BPA CDH19 CDK17 CDKN1B CDKN1C CDRT4 CDV3 CDYL CENPQ CEP170 CEP170B CEP44 CEP97 CFAP73 CFL2 CGGBP1 CHD5 CHD9 CHMP1A CHPF CHRAC1 CHRNA6 CILK1 CISD2 CISD3 CLDN11 CLDND1 CLMN CNTFR CNTN2 COL20A1 COL4A5 COL5A3 COX14 COX6B1 CPPED1 CPT1A CRAT CREB5 CRIP2 CRIPT CRTC1 CSTPP1 CTBP1 CTNNA3 CTXND1 CUL7 CXADR CYB5R3 CYP7B1 DBNDD2 DBNL DCAKD DCK DCXR DDX51 DEAF1 DEGS1 DEK DENND1A DENND4B DENND4C DEPTOR DGCR6L DGKQ DIP2B DIPK1A DIPK2A DLG1 DLGAP4 DMRT2 DNAJC4 DOCK10 DOCK5 DPM2 DSEL DUOX1 DVL1 DYNC1LI2 ECHDC1 EDIL3 EFHD1 EFNB1 EGFL7 EIF3E ELAPOR2 ELL2 EMID1 ENPP2 ENPP4 EPHB4 EPS15 ERBB3 ERMN ESYT1 EVC EVI2A EXOSC4 FA2H FAM107B FAM110C FAM124A FAM133B FAM13C FAM156B FAM177A1 FAM193B FAM221A FAM78A FAM8A1 FANCB FAU FBXL16 FBXL3 FBXO7 FCSK FEZ2 FGFR2 FHL3 FKBP10 FKBP8 FLYWCH2 FMNL1 FMNL2 FNIP1 FNTA FRMD4B FRMD5 FRS3 FRYL FSTL1 G6PD GAB1 GALNT1 GALNT18 GALNT6 GAPDH GAS6 GATAD1 GCK GCLC GFUS GIPR GLB1 GLDN GLIS1 GLIS2 GLTP GMFB GNAI1 GNB2 GOLGA7 GPC1 GPI GPR137C GPR37 GPR37L1 GREM1 GRIK5 GRINA GRIP2 GRK2 GTF2A1 GTF2F2 GTF2IRD2B HACD2 HAUS6 HCFC1R1 HDGFL2 HEPN1 HEXIM2 HHIP HIGD1B HINT3 HIPK2 HMGA2 HNRNPR HOXD1 HP1BP3 HSD17B14 HSPA2 HSPB2 ICOSLG IFI27 IGIP IKZF5 INIP INPP1 INTS1 IQCE IQGAP1 ISCA1 ISOC1 ISOC2 ITCH ITGA2 ITGA7 ITM2C JAM3 JRK KCNH8 KCNJ15 KCNMB4 KIAA1143 KIAA1755 KIFC2 KLHL32 KLHL33 KLHL34 KLHL4 KLHL42 KLK6 KRABD3 KY LAGE3 LAMA5 LAMP2 LAMTOR2 LARP6 LASP1 LFNG LGR5 LIMCH1 LIMD1 LIMD2 LIMK1 LIPA LMBRD1 LMTK3 LOXL3 LPAR1 LPGAT1 LRP1 LRP2 LRRC63 LRRC8D LRRFIP1 LSM14A LSM8 LSR LTN1 LUC7L2 LURAP1L LY6E LYNX1-SLURP2 LYPLA2 LZTS1 MALRD1 MAN2A1 MAP4K4 MAP4K5 MAP7 MAPK11 MAPK12 MAPK4 MARCHF2 MATK MCF2L MCRIP1 MDFI MDH2 MEIS3 METRN MFSD2A MIER1 MKI67 MLC1 MLH3 MLST8 MMP24OS MOB3B MOG MON2 MORN1 MOSMO MOSPD2 MPDZ MPHOSPH6 MRM1 MROH1 MRPL12 MRPL54 MRPS18A MSH6 MTFP1 MTMR10 MTMR2 MTURN MYBBP1A MYEF2 MYOT MYRF MZT2B NADK NCLN NDUFB10 NDUFS5 NDUFS8 NEK6 NEK7 NFATC4 NHERF2 NIPA1 NIPAL4 NKX6-2 NME4 NOXA1 NPC1 NPDC1 NPHP4 NR1H2 NSD3 NTNG1 NTRK3 NUCB1 NYAP1 OAF OBSL1 OGDH OGDHL OLFM2 OR6J1 PAIP1 PAIP2B PALD1 PALM PALS1 PBXIP1 PC PCMTD2 PCNP PCSK4 PCSK6 PDCD6IP PDE8A PDK2 PDLIM7 PDXK PEX14 PGAP6 PGRMC2 PHF1 PHF20L1 PHYHIP PI16 PICALM PIEZO2 PIGK PIGM PIGX PIM2 PIP4K2A PKN3 PKP4 PLAG1 PLCB3 PLCL1 PLD1 PLEC PLEKHA1 PLEKHG5 PLEKHH1 PLEKHJ1 PLEKHO1 PLXNA1 PLXNB2 PMVK PNCK PNKD POGZ POLR2B POLR2E POPDC1 PPA1 PPARD PPIP5K1 PPM1F PPP1CB PPP1R10 PPP1R14A PPP1R26 PPP2R2A PPP2R3A PPP6C PRCD PRIMA1 PRKCA PROSER3 PRR18 PRR5 PRRG1 PRX PSMA4 PSMA7 PSME4 PTBP2 PTP4A2 PTPN11 PURA PWP2 PWWP2B PXK PYURF RAB30 RAB33B RABGGTB RABL6 RAD21 RAMP1 RANBP3 RAP1A RARA RASGRP3 RBM26 RBP5 RBP7 RBPJ RCAN3 RDH14 RDX REEP3 RETREG1 RFFL RFPL1 RFXAP RHOU RHPN1 RHPN2 RIMS4 RIN1 RNF103 RNF115 RNF13 RNF208 RNF40 RNF43 RNPEPL1 RPAIN RPL21 RPL26L1 RPL28 RPL31 RPL36 RPTOR RRAGC RSBN1 RTRAF RUFY3 RXYLT1 RYBP RYR3 S100A1 S1PR5 SAMD14 SCAF1 SCAP SCARB2 SCRT1 SDC3 SDK1 SEC22B SECISBP2L SELENON SELENOP SEMA4G SEMA6A SEPTIN7 SEPTIN9 SERPINI1 SETD2 SETX SF3A1 SF3B1 SFR1 SGMS1 SGPP1 SGSM2 SH3BP2 SH3GL3 SH3TC2 SHF SHISA5 SHROOM4 SHTN1 SIGIRR SLAIN1 SLC12A2 SLC22A15 SLC25A32 SLC25A6 SLC29A2 SLC30A4 SLC31A2 SLC35A5 SLC35B3 SLC35D2 SLC39A13 SLC3A2 SLC44A1 SLC4A3 SLC52A2 SLC5A11 SLC6A15 SLC71A1 SLC7A5 SLCO1A2 SLCO3A1 SLF2 SMARCB1 SMG6 SMYD5 SNX30 SNX7 SORBS3 SPAG9 SPAST SPIRE2 SPOCK3 SPTAN1 SPTLC2 SRA1 SREK1IP1 SRP19 SRPK2 SRSF11 ST18 ST6GALNAC6 STAC2 STAT6 STMN3 STRN STXBP3 SUFU SVIP SYNJ2 SYPL1 SYT14 TAF6 TAOK1 TAOK2 TAPBP TARS3 TAS2R30 TAS2R31 TASOR TBC1D12 TBC1D13 TBC1D15 TBC1D16 TBC1D22A TBC1D24 TBKBP1 TCFL5 TCP11L2 TECPR1 TERF1 TESK2 TEX264 TF TFE3 TGFB3 TGOLN2 THBS3 THSD1 THUMPD2 TIMM17B TLE3 TLE4 TLE5 TMC6 TMC7 TMED1 TMED7 TMED9 TMEM106B TMEM126A TMEM132A TMEM139 TMEM144 TMEM165 TMEM204 TMEM205 TMEM278 TMEM50A TMEM63A TMEM64 TMEM74 TMEM87A TMEM9 TMEM94 TMTC2 TNFRSF14 TNFSF13 TNK2 TOPBP1 TP53TG5 TPD52 TPRA1 TREH TRIM2 TRIM59 TRIP12 TRIQK TRMT61A TRPM2 TRPT1 TRPV2 TRPV6 TSEN34 TSNARE1 TSPAN15 TSPAN9 TSPOAP1 TTLL7 TULP4 TVP23C TVP23C-CDRT4 UBC UBXN11 UBXN4 UFC1 UFM1 UGT8 UHRF2 UQCRQ USP1 USP12 USP19 USP32 USP35 USP47 USP54 VAV3 VEZF1 VILL VKORC1L1 VPS26A VRK2 WAC WBP1 WDFY3 WDR13 WHRN WRN WWC1 XIAP XRCC3 XYLT2 YTHDF3 YWHAQ ZBED3 ZBTB4 ZBTB6 ZCCHC7 ZDHHC18 ZDHHC20 ZDHHC9 ZEB2 ZFP42 ZFYVE28 ZKSCAN8 ZMAT5 ZNF17 ZNF195 ZNF236 ZNF24 ZNF253 ZNF281 ZNF383 ZNF385A ZNF45 ZNF469 ZNF516 ZNF541 ZNF639 ZNF644 ZNF652 ZNF704 ZNF746 ZNF75A
Column: 401_2023_2597_MOESM2_ESM.xlsx-Table_S4-Unnamed_1
Caption: Supplementary file2 (XLSX 240 KB)

Genes (38): AHNAK2 AMOTL1 CGGBP1 CYB5R3 DBNL EGLN1 ESYT1 FBXL3 GAPDH HACD2 KMT2E MIER1 MIER3 MOSMO MSH6 MT1E NRP1 NUCB1 OGFRL1 PAIP1 PCMTD2 PDXK PLEKHA1 RAD21 RBM26 RYR3 SCN4B SEPTIN9 STAC2 STMN3 TASOR TBC1D15 TBC1D24 TLE4 TRIM35 UBC WBP2 ZNF24
Column: 401_2023_2597_MOESM2_ESM.xlsx-Table_S5-Supplementary_Table_5_Differentially_expressed_genes_between_Braak_Lewy_body_stage_0_and_Braak_Lewy_body_stage_6; 401_2023_2597_MOESM2_ESM.xlsx-Table_S5-Unnamed_1
Caption: Supplementary file2 (XLSX 240 KB)

Paper: PMC10329075
